Paper: PMC12587232 (part 3 of 3)
Source: Rummagene, which extracts columns of genes from supplementary tables. Genes are given as human symbols even where the study used another organism, and not in the table's order.

Column: DOM-27-6894-s001.pdf-38-CHAD; DOM-27-6894-s001.pdf-38-CHAD_1
Genes (125): CPE CNDP1 COL4A1 CLEC11A CLSTN2 CTF1 CRYBB1 CTSS CTRB1 COL5A1 CLEC5A COL18A1 CRADD CHGB CPA2 CRYZL1 CREG1 CLEC1B CPVL CRISP2 CIAPIN1 CLEC1A CTSV COQ7 CLEC3B CRISP3 CKMT1A CPA4 CRIP2 COMMD1 CTSE CKAP4 CSF1 CNTN5 COMT CHCHD10 CPPED1 CSF2RB COL9A1 CST1 CNTN4 CHL1 CX3CL1 CTBS COL15A1 CST5 CTSO CNTN3 CHCHD6 COL28A1 CNTNAP4 CNPY4 CTSD CWC15 CTSB CRHBP CST3 CSPG4 CTSZ CPA1 COL2A1 CLEC7A CNTNAP2 CPOX CST7 CTRC CLMP CNP CLIP2 CTHRC1 CRACR2A CRTAC1 COL6A3 CNTN2 COL24A1 CHIT1 CLEC12A CRYM COL1A1 CSF3 CRNN CRELD2 CTSH CLEC14A COL3A1 CHMP6 CRTAM CRIM1 CPB1 CSF2 CPQ CHI3L1 CTRL CSF1R COLEC12 CHMP1A CLEC4M CPXM2 CTSC COMP CLEC10A CLGN CTSL CLEC4G CR2 CSF3R CHGA CILP CHRDL2 CNTN1 CPB2 CR1 CST6 CLPS CPM CRH CTSF CLUL1 CPXM1 CLIC5 CRELD1 CRYGD CSTB CLU COCH

Column: DOM-27-6894-s001.pdf-39-CX3CL1; DOM-27-6894-s001.pdf-39-CX3CL1_1; DOM-27-6894-s001.pdf-39-CX3CL1_2
Genes (124): ENPP7 DPY30 EDN1 DNAJC6 DCN ENDOU DPEP2 DDAH1 ENPP6 EIF2AK2 DPP7 RIGI ELN EGF CXCL12 DPEP1 DCBLD2 EDDM3B DTD1 CXCL5 DRAXIN DHRS4L2 EGLN1 DBNL CXCL8 EPHX2 EPHA2 DYNLT1 DLL1 CXCL6 DKK1 DCC ENPP2 DPT DPP10 ENG DOK2 DNM1 DCXR EBI3 DTX3 EGFLAM DNER DRC8 ENO1 DAPK2 EPHA1 ECI2 EHD3 EPHA4 EPGN DBH EFEMP1 DKKL1 EGFL7 DPP6 ECHS1 DEFB4A EFNA1 DSG3 CXCL1 EPHB6 DSC2 ECM1 DBI CXCL16 ECE1 DGCR6 CXCL14 ENTPD6 EFCAB14 DSG4 EIF4G3 CXCL13 DDT DNMBP DDHD2 DNAJB14 DEFB104A EPHB4 ENTPD5 EGFR DDR1 DKK3 ENPP5 ELOA DNAJB1 EFHD1 ENTR1 DNAJC21 CXCL17 DMP1 CXCL10 DKK4 DCTPP1 DDC DNAJA4 EDIL3 DCTD CYTL1 ENAH EHBP1 CXCL9 ENTPD2 EDF1 CXCL11 DXO EIF2AK3 DLK1 DNAJB6 DSG2 ECHDC3 DPP4 DUSP29 ENO3 EDAR CXADR ENPEP DAPP1 DNPH1 CYB5R2 EBAG9 DSCAM DEFA1

Column: DOM-27-6894-s001.pdf-39-CXADR; DOM-27-6894-s001.pdf-39-CXADR_1
Genes (124): ECI2 DNAJA4 ENTPD6 DKK4 DNMBP DSC2 DLL1 DYNLT1 EBI3 DBH DUSP29 DPP4 DAPK2 DLK1 EFCAB14 EGLN1 ENPEP DCBLD2 DBI CYB5R2 DNAJC6 DPT DKK3 DAPP1 EPHX2 ENPP2 DGCR6 EPHA4 DPY30 EDDM3B EGFL7 CXCL6 CXCL11 EGF CXCL16 CXCL12 DEFA1 ELOA DCXR DNAJB1 EHBP1 ENTPD5 EGFLAM EPHB6 CXCL5 EIF4G3 DNAJB6 DDR1 EPO ECE1 EPHB4 DXO CXCL13 DCTPP1 CXCL8 ECM1 DOK2 EFNA1 DKK1 ENTR1 CXCL10 DSCAM ENPP6 CXCL9 CXCL17 EDAR ENPP5 DBNL ENTPD2 DPEP1 DPEP2 DPP10 DCTD DRC8 DDT ECHDC3 DRAXIN EIF2AK3 EIF2AK2 DEFB104A EDN1 DTD1 ENDOU DCN DHRS4L2 EPHA1 ELN RIGI EPGN DNPH1 CYTL1 DEFB4A CXCL14 DNM1 DSG3 ECHS1 EDIL3 CXCL1 DKKL1 DPP6 DNAJB14 ENO3 EPHA2 DSG4 DDAH1 EDF1 DDC DSG2 EFHD1 DTX3 EHD3 ENPP7 EGFR EBAG9 ENG DCC DPP7 EFEMP1 DNAJC21 ENO1 DMP1 ENAH DNER DDHD2

Column: DOM-27-6894-s001.pdf-40-EPO; DOM-27-6894-s001.pdf-40-EPO_1; DOM-27-6894-s001.pdf-40-EPO_2
Genes (125): FABP2 FAM3D FOLR3 FHIT FLT3LG FOXO1 FGFBP1 FXYD5 GALNT7 F2R ARB2A FTCD FGFR2 GAS6 GCHFR F10 FETUB FGR GC FABP1 F3 FGF21 FLRT2 FADD FSTL3 ERP44 FGF5 FGF23 FCAR FCRL6 FCN2 FBP1 FCRL2 F11R GART FES FUCA1 FN1 GAS2 EPPK1 FNDC1 GALNT2 FST FUOM FGF2 EPS8L2 F2 FLT3 FCER1A FOLR1 GBP2 GATD3 FAP FSHB FCRL1 ERBB2 FABP5 ESYT2 GAL FUT3 FIS1 FAM20A FKBP5 FCGR3B FNTA F12 FCRL5 FAM3C FOXJ3 ERBB3 FKBP7 FCAMR FUT8 GALNT5 FABP3 ERMAP GBP4 FKBP1B ESAM ERC2 FCER2 EZR FKBPL FRZB FBLN2 FGFBP2 FCN1 FABP6 ERBB4 ESM1 GALNT10 GALNT3 FURIN FCRL3 ERI1 FSTL1 GCLM FXN FCGR2B FAM3B GASK1A FGFBP3 FDX1 FOLR2 FASLG F13B FAM13A GBP1 FLT4 FGA FGFR4 FGL1 FABP4 FAS FABP9 FBN2 EVI5 F11 FOLH1 F7 EXTL1 FCGR2A FCRLB FAM171B ERN1

Column: DOM-27-6894-s001.pdf-40-EPPK1; DOM-27-6894-s001.pdf-40-EPPK1_1
Genes (125): FCGR2A FLT3LG FLT4 FGF5 FGF23 FNTA FURIN GC GATD3 F3 FASLG FOLR1 FADD FBN2 ERC2 FAP FST FABP5 FGF21 FIS1 FGFR4 FNDC1 FOXJ3 FETUB FABP4 FXN FCRL2 GALNT7 ERMAP GAS6 GALNT3 EVI5 GALNT10 FCGR2B FOLR2 FABP6 F2 FCN1 GBP2 EXTL1 FCER2 FES GCNT1 FSTL1 FABP2 FKBP1B FGFBP1 FDX1 FGL1 FUCA1 GALNT5 FBLN2 FKBP7 GCHFR FKBP5 FGR F2R FXYD5 FAM3C FABP1 ARB2A FGFBP2 ERBB3 FGA FAM20A FGFR2 ESYT2 F13B FLRT2 EZR FAM171B FCGR3B FTCD FAM3B FCER1A FOLH1 EPS8L2 FKBPL FCAR FN1 FABP9 ERBB4 FSTL3 FCRL1 FBP1 F11R ESM1 FOLR3 GASK1A GBP4 ERBB2 GAL GAS2 ERI1 GBP1 FCRLB FCN2 FUT8 ESAM FHIT FOXO1 FABP3 FCRL6 F12 FAS FCRL5 FAM13A FRZB GCLM F10 ERN1 FLT3 FCRL3 GART FUOM F7 FSHB FUT3 F11 FCAMR FAM3D GALNT2 ERP44 FGFBP3 FGF2

Column: DOM-27-6894-s001.pdf-41-GCNT1; DOM-27-6894-s001.pdf-41-GCNT1_1; DOM-27-6894-s001.pdf-41-GCNT1_2
Genes (124): GNAS GPR158 GPR37 GLRX5 GRP GRK5 GSR GFRA2 HBZ HMCN2 HNMT GP1BB GIMAP7 HGF HGFAC IDO1 GFRAL HDDC2 GUSB GGT5 GM2A HBQ1 HEBP1 GLB1 HLA-E GSTA1 GIPC2 GP2 ICAM1 GGACT GRIK2 IFNGR1 HEG1 GDNF GIPC3 HSBP1 HS3ST3B1 GPC1 GHR GORASP2 IFI30 GHRL GLRX GIMAP8 HLA-DRA GNLY HSDL2 GSTM4 GNPDA1 GMPR2 HCLS1 HRG GRHPR ICAM5 HSPB6 GRAP2 HPGDS HAVCR1 ICOSLG HLA-A GMFG HEXIM1 GLO1 GNPDA2 HMOX2 GIP HPSE GPRC5C HPCAL1 GSN GGH GFRA3 HYAL1 GRN HBEGF HSPB1 ICAM2 HAGH GRPEL1 GFAP GZMA HIP1R ICAM3 GFRA1 HDGF GGCT HSPA2 GIT1 ICAM4 GPHA2 GPIHBP1 HSPA1A HSPG2 HMOX1 GSTP1 GDF15 GSTT2B GUCA2A GLT8D2 HAVCR2 IDI2 GZMB IFNAR1 HRC GP6 GPNMB IFIT3 HSD17B14 GPC5 GGT1 GOLGA3 IDUA HADH GSTA3 IFNL1 GMPR GZMH HS6ST1 HYOU1 HS1BP3 GPA33 IFNGR2 HMBS GP1BA

Column: DOM-27-6894-s001.pdf-41-GDF15; DOM-27-6894-s001.pdf-41-GDF15_1
Genes (124): HAVCR1 HGFAC HMOX1 HBQ1 GRHPR GGCT IDI2 IFIT3 ICOSLG HDGF GLO1 HLA-DRA HYAL1 GHRL HBZ GPRC5C GGT5 HSPA1A HRC GLB1 GIP GSN GUSB GM2A HSPA2 HS6ST1 GZMA GZMH HRG GNAS GSTA1 HEXIM1 IFNGR2 HSPB1 HYOU1 HGF GIMAP7 GPC5 GSTP1 HCLS1 HAGH GIMAP8 HNMT GPHA2 IDUA HSBP1 HEBP1 GNPDA1 HAVCR2 GP1BA HIP1R GP6 HS1BP3 GORASP2 HMBS IFI30 GP1BB GGACT GRPEL1 HPCAL1 GRAP2 HSD17B14 GGT1 GZMB IDO1 GIPC2 GPR37 HPSE GMFG GPR158 HDDC2 HMCN2 IFNAR1 GFRA2 GSTA3 HS3ST3B1 GNPDA2 ICAM4 HEG1 ICAM2 HLA-E GSR GFRA3 GMPR HMOX2 GOLGA3 GMPR2 GNLY GFRA1 GLRX5 GFRAL GRIK2 HSPG2 GDNF GGH GPC1 ICAM5 ICAM3 GLRX GHR GSTT2B HSDL2 HPGDS GPA33 HADH HSPB6 GPNMB ICAM1 GFAP GRP GP2 GRN GUCA2A GIT1 GIPC3 HBEGF IFNL1 GLT8D2 GSTM4 GPIHBP1 GRK5 HLA-A IFNGR1 IFNLR1

Column: DOM-27-6894-s001.pdf-42-IFNLR1; DOM-27-6894-s001.pdf-42-IFNLR1_1; DOM-27-6894-s001.pdf-42-IFNLR1_2
Genes (124): IL18 ITGB5 KLRK1 KITLG ITGA2 IGFBP2 IL22 INHBC IL17C IL20RB KRT18 KLK8 ISM1 IL5RA KEL KIR3DL1 IL1RAP IGSF9 ITGBL1 IL7R INPP5D IL10RB KLK12 JPT2 IL16 INSR KIR3DL2 KLK15 ITGAM KLKB1 IL17RB KHK INHBB IL6ST IL4R KLRF1 ITPR1 KIAA0319 IL2RA IL17RA ITGAL IL1R2 INSL5 ITPA IGF2R JAM2 ITIH1 IL22RA1 KLK11 KYAT1 KLK13 IL17D LACTB2 IGSF3 IL36A KLK1 JAM3 IL19 KLK4 IL17F ITGA5 KIFBP IL12B IGFBP4 ITGAV KLK3 IGSF21 IGSF8 LAIR1 IQGAP2 IL10RA ITIH3 ITGB2 KIR2DL3 ITIH5 IL31RA IL10 IL1R1 IGHMBP2 ITIH4 IL32 KLK10 KLK14 INSL4 IL6R ITGB7 KLRD1 KIR2DL2 IGFBP6 ITGA6 IL1RN IGFBP1 ITGB6 IL18R1 KAZALD1 KLB LAG3 IGDCC4 IL15RA ISLR2 IMMT IGFBP7 KRT5 IL33R KLK7 KIT IGFBPL1 KLK6 KDR KIRREL2 INPP1 IL12RB1 IL18BP IL36G KYNU IL34 IGF1R ITGA11 IGFBP3 IMPA1 IL7 IL36R IPCEF1 KRT19

Column: DOM-27-6894-s001.pdf-42-IGDCC4
Genes (124): KLK4 IGFBPL1 IGF2R IL10RB KLK3 JPT2 LACTB2 ITGAL INPP5D IL1RAP IGSF9 KLK12 KRT19 ITGA6 IL18BP IL31RA IL10 IL34 IL18R1 ITGB6 IL36G INSL5 IGFBP1 IL36A KAZALD1 KIR2DL3 IL6R KLRD1 KEL KIFBP IL1R1 ITIH4 ITGBL1 IL17D IL32 IL7R IL10RA KLRF1 IGFBP7 KLRB1 KDR KLK7 KIR3DL2 KLK15 KLK10 IMPA1 IGSF8 IL12RB1 KLK13 IGFBP3 IPCEF1 KIR3DL1 JAM2 ISM1 IL15RA IL36R ITGA5 IL7 IGFBP6 IMMT ITPR1 JAM3 KYAT1 IL17C KIT ITGB5 IGHMBP2 IGFBP4 ITGA2 KLK6 IL5RA KIR2DL2 IGSF21 ITIH5 KRT5 ITGAV KLK1 INHBC INSR IL18 INPP1 KLK11 IL1RN IGFBP2 KIRREL2 IL4R IL33R IQGAP2 IL12B KHK IL6ST ITGA11 IL19 ITGAM KRT18 ITIH1 IGSF3 INHBB LAIR1 ISLR2 IL22 KLB KIAA0319 ITGB7 IL1R2 KLK8 KLKB1 LAG3 ITGB2 IL16 KLRK1 IL17RB KYNU IGF1R ITPA KITLG INSL4 IL17F KLK14 IL20RB ITIH3 IL2RA IL17RA IL22RA1

Column: DOM-27-6894-s001.pdf-42-IGDCC4_1
Genes (124): INSL5 KIT KYNU JAM3 ITGA5 IGSF9 ITIH1 LAG3 IQGAP2 INPP1 IL1R2 INSL4 IGFBP2 ITIH3 INHBC KRT18 ITIH4 IL36A KAZALD1 IL6ST IL17F IGFBP3 KLRD1 IL1RN IL19 IL18BP IL5RA INPP5D IL36R KLK13 KLK7 KLRK1 IGFBP6 KYAT1 KLB IL17RB IL31RA IL1R1 ITGB6 ITGAL KLK15 ITGB2 IGF2R KLK3 LAIR1 IMPA1 ISM1 KLK11 KEL KLK1 KRT19 IL2RA IL34 IL12RB1 IL10 IGSF21 IGFBPL1 IL15RA KLK10 ITIH5 ITGAV IGFBP7 KRT5 IL20RB IL1RAP ITGBL1 IL18 IL18R1 IGFBP1 KIR3DL2 IPCEF1 ITGA6 IL12B INSR LACTB2 KITLG IL7 JPT2 KIR3DL1 KIR2DL3 KLK12 IL36G IGFBP4 KIR2DL2 KLRF1 IGHMBP2 IGF1R IL17D IL10RA IMMT IL32 KLK8 IL10RB ITGA11 ITPR1 IL17C KIFBP IL33R JAM2 IL17RA IGSF8 ITGB7 ISLR2 IL22RA1 KIAA0319 KLK4 IL7R ITPA IL22 KDR ITGAM INHBB KLK14 ITGB5 KLK6 IGSF3 KHK IL16 KIRREL2 KLKB1 IL4R ITGA2 LAIR2 IL6R

Column: DOM-27-6894-s001.pdf-43-LAIR2; DOM-27-6894-s001.pdf-43-LAIR2_1; DOM-27-6894-s001.pdf-43-LAIR2_2; DOM-27-6894-s001.pdf-43-LAIR2_3
Genes (125): LILRA3 LGALS4 LTBP3 LY9 MGLL MESD MINDY1 LRRC38 SAXO6 MB LPL LCAT LCP1 LILRB2 MAPK9 LEPR MET MAP2K1 MASP1 LRRC37A2 MELTF LRP11 MFAP4 LGALS9 LAMP3 LTB LILRB4 MICB LGMN MECR LMOD1 MBL2 LRCH4 LAT2 LAT LYPD8 LGALS1 LECT2 LRIG1 METAP1D LILRB1 MDK MEGF11 MAX MARCO MINK1 LIF LTA4H LMNB1 LRIG3 LRTM2 LIFR LRPAP1 LRG1 LAMP1 LGALS3BP LSP1 MAPKAPK2 LTA MERTK LATS1 MEGF9 LYVE1 MAVS LILRA5 MEPE LRRFIP1 MAN1A2 MIA LILRB5 LONP1 MICALL2 MCEE MATN2 LEFTY2 MANF LYPD3 MEP1B MFGE8 LBP LILRA6 LYAR LTBP2 LIPF MATN3 LHPP LAMB1 LRRN1 LY75 LY6D MAMDC4 MCEMP1 MAMDC2 LPCAT2 LAMA4 LY96 LYZL2 MILR1 MAN2B2 MDGA1 MIF MAP4K5 MEGF10 LCN15 LTBR MEP1A LGALS8 LUZP2 MCFD2 LRRC25 LAYN LXN LPA LZTFL1 MAP2 LAP3 LPO LGALS3 MDH1 LILRA2 MANSC4 LGALS7 MGMT MCAM MAD1L1

Column: DOM-27-6894-s001.pdf-43-LAMA4
Genes (125): LRRFIP1 LTB LIPF MB MEGF9 MAPKAPK2 LY6D LGALS3BP MATN3 LECT2 MAMDC4 MINK1 LILRB2 LTA4H MEPE LXN LYZL2 MGLL LRRN1 MAD1L1 LYPD8 MAMDC2 METAP1D LONP1 LGALS8 MET LCAT LEPR MAP4K5 MICALL2 MILR1 LCP1 LRRC25 LRIG3 MAP2 LHPP MGMT MFAP4 LTBP2 LAMP3 LGALS9 LILRA2 LBP LPA MCFD2 LGALS1 LPL LGMN MASP1 LY96 LCN15 LYVE1 MAN1A2 LAMP1 LY75 LRPAP1 LTBR MDGA1 LIF LAP3 LGALS4 MERTK LEFTY2 MCEMP1 MCAM LPO LAMB1 MEGF10 MAX LTA MANSC4 MBL2 LRIG1 LRP11 LPCAT2 MECR LZTFL1 MEGF11 LY9 LIFR MINDY1 MESD LGALS3 LRCH4 MEP1B LILRB5 MATN2 LMOD1 MEP1A LAT2 MAN2B2 MITD1 LATS1 MAVS MIA LTBP3 LUZP2 MANF LILRA6 MDK LILRA3 SAXO6 LYAR MIF LAT LRTM2 LRG1 LYPD3 LGALS7 LSP1 MFGE8 MCEE MICB LILRA5 MARCO MELTF LRRC37A2 LRRC38 LILRB4 MAP2K1 LAYN MAPK9 MDH1 LMNB1 LILRB1

Column: DOM-27-6894-s001.pdf-44-MITD1; DOM-27-6894-s001.pdf-44-MITD1_1; DOM-27-6894-s001.pdf-44-MITD1_3
Genes (125): NAGPA OLFM4 MPO OMG NXPH3 NAA80 MMP8 MMP7 ORM1 NUMB NUDT16 NMNAT1 NID2 NPDC1 NCR1 OSMR MOG MLN MYOM3 NHLRC3 OMP NAP1L4 MMP3 NSFL1C MST1 MSTN MVK NUDT2 MPHOSPH8 NADK MTR NAGA NINJ1 NCAN MYOM2 MRC1 NFATC1 NPTX1 OLR1 NTRK2 NCAM1 NMI NUDT5 MMP9 NOTCH3 NRP2 MXRA8 OGN NOS2 NAAA OPLAH NFKB1 NPPB NT5C3A NFASC MOCS2 OGFR ODAM MSR1 NIT1 MPI NELL1 NOS1 NPC2 MSLN NECTIN2 NAPRT OPTC OSCAR OGA NPTXR MMP10 MZB1 NBL1 NPL NTF3 NRCAM NOTCH1 NCR3LG1 MTHFSD MYO9B NFU1 MUC16 MYOC NOS3 MMUT OMD NCS1 NRTN NME3 MMP1 MUC13 NPHS1 NPPC NAGK MME MTUS1 NUB1 MSRA NIT2 OBP2B NPTX2 NT5C NECTIN4 MSMB NEXN NID1 NOMO1 MUC2 NFE2 NFKBIE NRP1 MRI1 NUCB2 MMP12 NELL2 MMP13 NEO1 OCLN NCAM2 NTRK3 MYBPC2 NOTCH2 NPY NT5E

Column: DOM-27-6894-s001.pdf-44-MITD1_2
Genes (125): NAGA NRTN MPHOSPH8 MVK NFE2 NCS1 MMP1 NOS2 NME3 MTHFSD MMP8 OPLAH NAGK MUC2 NUMB NRP1 NEXN MOG NT5C3A MSR1 NT5C NAA80 MPI NHLRC3 NFKBIE NPPB OMP NTRK2 MYO9B MME NTRK3 NCR1 NPL MRC1 MYOC NUB1 MST1 MUC13 MMP3 OPTC NIT2 MRI1 NOMO1 NAGPA NIT1 MYOM3 MMP12 NECTIN2 NUDT5 NEO1 NUDT16 OCLN MYOM2 NCAM2 MUC16 NOTCH1 NCR3LG1 MMP10 ORM1 NFASC NOTCH2 OGA MMP7 OGFR NAP1L4 NOS1 MXRA8 NCF2 MZB1 MSMB NPTXR NAPRT OMG NAAA NPC2 ODAM NT5E OSCAR NMNAT1 MYBPC2 MSLN MMUT NCAM1 NECTIN4 MLN MSTN NTF3 OLR1 NPHS1 MTUS1 OGN NOS3 NPPC NADK NPDC1 NSFL1C OMD NMI NFATC1 NCAN NUDT2 NRCAM NELL2 NINJ1 OLFM4 NFU1 NPTX1 NRP2 MSRA NUCB2 NID1 NPTX2 NBL1 MMP9 NXPH3 NID2 OBP2B NFKB1 NOTCH3 MMP13 MTR NELL1 MPO NPY MOCS2

Column: DOM-27-6894-s001.pdf-44-MLN
Genes (125): NMNAT1 MMP3 MTR MYBPC2 MME NPY MRC1 NID1 MMP9 MUC16 NIT1 MYOM2 NCAM2 OGN MYOC NTRK3 NFU1 MSRA MMP1 MYOM3 NAPRT NECTIN4 NMI NCAM1 NAGPA NUDT16 MSTN NFATC1 OMP OSTN MOCS2 OGA NEO1 OMD NEXN NOTCH3 NOS3 OPTC MYO9B ODAM NAP1L4 NSFL1C NPTXR OBP2B OSCAR NOMO1 NCR3LG1 NUDT5 MPHOSPH8 NRP1 NID2 NT5C3A OMG NOTCH2 NUMB MZB1 NME3 NPDC1 NRCAM MMP8 OCLN NTRK2 NCAN NIT2 NAAA NFASC MRI1 NFE2 MSMB NOTCH1 MMP13 OSMR NUCB2 NUDT2 MUC13 NPL NPPB NT5E NRP2 OPLAH MXRA8 NTF3 MMUT NFKB1 NFKBIE MMP7 NRTN MPI MUC2 OLFM4 NBL1 MSLN MTHFSD NAGA NPC2 MMP10 NUB1 MST1 NCS1 NPPC NPHS1 MTUS1 ORM1 OGFR NPTX2 NCR1 MMP12 OLR1 NOS2 MSR1 NPTX1 NECTIN2 NT5C NINJ1 NAA80 NELL2 NOS1 NXPH3 MVK MOG NELL1 NADK NHLRC3 MPO NAGK

Column: DOM-27-6894-s001.pdf-45-OSTN; DOM-27-6894-s001.pdf-45-OSTN_1; DOM-27-6894-s001.pdf-45-OSTN_2
Genes (125): PHLDB1 PAEP PDIA5 PAM PINLYP PIK3AP1 PGLYRP2 PRG2 PLIN3 PAG1 PCDH12 PLA2G15 PAFAH2 PGLYRP1 PDCD5 PI3 PLG PRELP PARK7 PLXNB2 PON3 PHYKPL POSTN PCOLCE PKLR PAMR1 PODXL PAXX PLA2G2A PEPD PLAT PRAP1 PIK3IP1 PPP1R14D OXCT1 PGD PRKAB1 PLEKHO1 PENK PDZK1 PLA2G10 PBXIP1 PLPBP PHACTR2 P4HB PRG3 PDIA4 PCDH7 PLA2G4A PDGFRB PADI2 PPM1F PCDH1 PODXL2 PMS1 PLA2G7 PNMA1 PPP1R14A PEAR1 PIGR PECAM1 PLTP PDCD1LG2 PON1 PECR PDZD2 PARD3 PILRA PRCP PACS2 PDGFC PDIA3 PLAUR PRDX1 PFKFB2 PGA4 PKD1 PIBF1 PM20D1 PPME1 PNLIPRP2 PRDX3 PAPPA OXT PLXDC2 PDE5A PMVK PMM2 PI16 PCBP2 PDGFRA PLA2G1B PCDHB15 PDCD6 POMC PCBD1 PDCD1 PBLD PON2 PKN3 PGF PARP1 PKD2 PLB1 PLXNA4 PNLIPRP1 PPCDC PRDX6 PADI4 PLCB2 PGLYRP4 PLAU PALM PRDX5 PCSK9 PPIE PCDH17 PLXDC1 PCSK7 PRDX2 PPL PEBP1 PER3 PCDH9 PILRB

Column: DOM-27-6894-s001.pdf-45-OSMR
Genes (125): PMS1 PNLIPRP1 PCDH7 PPL PDIA3 PI16 PCSK9 POMC PLA2G7 PHACTR2 PECR PNLIPRP2 PAPPA PGLYRP1 PPIE PILRA PIBF1 PEBP1 PCDH17 PBXIP1 PGF PHLDB1 PLA2G10 OXT PLA2G1B PER3 PCDHB15 PADI4 PPP1R14A PKLR PRDX6 PI3 PKD1 PODXL PRG2 PLXDC2 PLPBP PECAM1 PPP1R14D PDE5A PM20D1 PAM PLA2G15 PLA2G2A PMVK PARK7 PDGFRA PPM1F PLAU PAFAH2 PCDH12 PRG3 PON2 PAMR1 PLB1 PCSK7 PEPD PDCD6 PRCP PDGFC PKN3 PLAT PENK PDCD5 PDGFRB PLXNB2 PCBP2 PMM2 PDIA4 PADI2 PCBD1 PHYKPL PAG1 PLG PIGR PON1 OSTN PINLYP PBLD PARD3 PCDH1 PRELP PRDX3 PFKFB2 PCDH9 PGD PLXDC1 PRDX1 OXCT1 PIK3AP1 PDCD1LG2 P4HB PDCD1 PON3 PGLYRP4 PLAUR PCOLCE PGA4 PDZD2 PEAR1 PILRB PAEP PKD2 PACS2 PODXL2 PAXX PARP1 PNMA1 PLEKHO1 PRDX5 PPCDC PLA2G4A PIK3IP1 PLXNA4 PLCB2 PGLYRP2 PDZK1 PRDX2 PLTP PRAP1 PLIN3 PDIA5 PPME1 POSTN PALM

Column: DOM-27-6894-s001.pdf-45-OXCT1
Genes (125): PCBD1 PCDH7 PLEKHO1 PLXDC2 PLB1 PAM PLA2G7 PDIA3 PIK3AP1 PDGFC PNLIPRP1 PPM1F PKLR PAXX PRCP PRG2 PARD3 PODXL PGLYRP4 PALM PDGFRB PLG PLA2G10 PGLYRP1 PLA2G4A PECR PDIA5 PCSK7 PDIA4 PILRB PDGFRA PGA4 PIK3IP1 PMS1 PARK7 PHLDB1 PPP1R14A PDE5A PER3 P4HB PON3 PLAUR PPL PKD1 PEAR1 PILRA PIGR PRDX6 PAG1 PENK PGLYRP2 PGD PECAM1 PCDH17 PDZD2 PNMA1 OXT PLA2G1B PPP1R14D PRKAB1 PRG3 PEBP1 PLAU PLA2G2A PLPBP PHACTR2 PIBF1 PRDX2 PKD2 PCOLCE POMC PI3 PCDH9 PAFAH2 PLAT PCSK9 PAMR1 PDCD5 PHYKPL PCDHB15 PLXNA4 PRELP PARP1 PLXDC1 PRKD2 PCBP2 PLTP PM20D1 PRDX1 PPCDC POSTN PMVK PAPPA PRDX3 PMM2 PCDH12 PI16 PCDH1 PFKFB2 PLXNB2 PBLD PRDX5 PDCD1LG2 PON1 PDCD6 PEPD PLIN3 PINLYP PADI4 PAEP PPIE PACS2 PLCB2 PDZK1 PNLIPRP2 PDCD1 PADI2 PGF PRKAR2A PBXIP1 PON2 PLA2G15 PODXL2 PKN3 PRAP1

Column: DOM-27-6894-s001.pdf-46-PRKAR2A; DOM-27-6894-s001.pdf-46-PRKAR2A_1; DOM-27-6894-s001.pdf-46-PRKAR2A_2
Genes (125): PSMG4 PTPRK RLN2 PTH1R S100A11 PROCR S100A12 PRSS8 REG1B S100A16 ROBO1 PRSS22 PTPRM RABEPK ROBO2 RAB11FIP3 PRTN3 S100A13 RBM17 RGMB PTGR1 RAB44 RTBDN PTN PYDC1 REEP4 PTX3 REN RBP2 PXN PSAPL1 RALB RNASE6 PRND SAMD9L QSOX1 QPCT RAB2B RGMA PTPRN2 RBPMS2 PROK1 RBP7 PROS1 RETN RARRES2 PRKG1 PTGES2 QDPR RNASE1 PRSS53 SAT2 RTN4R RNASE3 PRTFDC1 RAPGEF2 RARRES1 RBKS PSME1 RABGAP1L PRR4 PSAP PVR SBSN RNASE4 RILPL2 PRKD2 PXDNL RNASET2 PSMD9 PTPRZ1 RIDA PTPRH RALY S100A14 RET PZP RPE RAB6A RPA2 PRSS2 RASSF2 RNASE10 PTGDS RNF149 PTPRF RTN4IP1 RELT SCAMP3 RBP1 SAA4 PRSS27 PROC PTPRC RAD23B RNF43 PTS RABEP1 PSG1 REG3G PSTPIP2 PYY PRTG REG3A PVALB RSPO3 PTPRB PRRT3 PTPRS S100A3 PSCA S100A4 PSRC1 RECK ROBO4 PSME2 S100P REG1A RANBP1 RRM2B REG4 RSPO1 ROR1 RHOC RRM2

Column: DOM-27-6894-s001.pdf-46-PRKAB1
Genes (125): PSCA PTPRS QDPR PRR4 PRSS8 PVR RGMB RBP7 RLN2 RABGAP1L PSAPL1 SAT2 PTX3 ROBO1 PXDNL ROR1 RELT REN RNASE1 PTPRH RAD23B RNF149 PRKD2 RRM2B S100A4 PYY PSRC1 PTGES2 PRRT3 RALY PROS1 SAA4 SBSN ROBO2 S100A14 PSTPIP2 PSME2 PRSS22 PTPRC PROK1 RBM17 RSPO1 PRKAR2A PTH1R RRM2 REG1A RAB6A RPE PSAP RILPL2 PTPRF QSOX1 PSMD9 PVALB PRND PRTFDC1 PTPRB RBP1 RAB44 PTPRN2 RBPMS2 PZP PTS S100A16 REG3A RET REEP4 PRTG RNASE4 RARRES1 RNASE10 RNASE6 PRSS53 RNASET2 RECK PXN RPA2 RGMA PTPRK RANBP1 S100A12 PRTN3 RAPGEF2 PRKG1 REG1B REG4 S100P PYDC1 SAMD9L RABEPK PRSS27 RBP2 RTN4R RABEP1 PTPRZ1 RBKS PSME1 PSMG4 PTGDS PTN RNASE3 PROC PTGR1 QPCT RAB11FIP3 RTBDN PTPRM S100A3 S100A13 PRSS2 RNF43 RAB2B RIDA RASSF2 RSPO3 PSG1 REG3G RETN RHOC RTN4IP1 RARRES2 ROBO4 S100A11 PROCR RALB

Column: DOM-27-6894-s001.pdf-46-PRKG1
Genes (125): PRR4 PTS RELT PYY S100A4 PTGES2 PRND PSMG4 RET PTPRN2 RAPGEF2 RPE PSRC1 PTN ROBO1 PTPRH PSG1 PROK1 RGMB RALB PTPRZ1 PSAPL1 RTBDN PTPRS PSCA RNASE1 RBP1 RNASE6 RAB11FIP3 RNASE10 S100A11 RASSF2 QSOX1 RBP2 PYDC1 SAT2 RBM17 PXN REG4 RBPMS2 RABGAP1L PTH1R RNASE4 PRSS22 RANBP1 REG3A RABEPK PTPRK RNASE3 PVR RRM2B RGMA RAB2B SCARB2 PROCR PRSS53 RRM2 PZP S100A14 PSME2 RECK SBSN RTN4IP1 QPCT PRSS2 PSME1 PTGR1 RNF43 RBP7 RETN REN RARRES2 SCAMP3 PSMD9 PRTG SAA4 PTX3 QDPR PTPRC PTGDS RALY PRSS8 PROC PRRT3 RNASET2 ROBO4 REG1A PROS1 RAD23B RSPO1 REG3G PSAP S100A16 RAB6A PTPRF RNF149 PXDNL RAB44 RSPO3 PRSS27 RILPL2 RBKS PSTPIP2 ROR1 RHOC SAMD9L ROBO2 RPA2 RARRES1 S100A12 PRTN3 RIDA SCARA5 REEP4 PRTFDC1 S100P PTPRB S100A13 REG1B RTN4R RLN2 RABEP1 S100A3 PTPRM PVALB

Column: DOM-27-6894-s001.pdf-47-SCARA5; DOM-27-6894-s001.pdf-47-SCARA5_1; DOM-27-6894-s001.pdf-47-SCARA5_2
Genes (125): SCRN1 SEZ6 SCGN SNX15 SORCS2 SLC27A4 SHH SERPINI2 SCPEP1 SEZ6L2 SEMA7A SLC4A1 NHERF2 SIGLEC10 SFRP1 SERPINE1 SFRP4 SLAMF6 SEMA3F SMAD3 SLAMF8 SERPINA5 SIGLEC5 SNED1 SOD1 SIRT2 SMARCA2 SERPINB8 SFTPD SERPINA3 SLITRK6 SELPLG SFTPA1 SDK2 SCGB3A1 SEZ6L SCLY SLA2 SCG3 SLITRK1 SERPIND1 SLMAP SERPINA12 SMPDL3A SELL SDC4 SMPD1 SERPINC1 SIAE SDC1 SERPINI1 SLC16A1 SEMA6C SNX9 SERPINB9 SEL1L SERPINA9 SHISA5 SERPINB6 SERPINA1 SETMAR SLURP1 SIGLEC7 SIGLEC6 SMPD3 SERPINE2 SNCA SH3BP1 SOD3 SCARF2 SHBG NHERF1 SCARF1 SLAMF7 SERPINF1 SORBS1 SIRPA SELE SCN4B SCARB2 SESTD1 SERPING1 SERPINH1 SNAP29 SCRG1 SLAMF1 SEMA4D SOD2 SKAP1 SERPINB1 SCGB1A1 SERPINA11 SEPTIN8 SHMT1 SELENOP SELP SLC39A14 SNAP25 SIRPB1 SIGLEC1 SCP2 SHPK SNX2 SERPINF2 SCG2 SH2B3 SCGB3A2 SLIT2 SERPINA6 SMOC2 SORD SIGLEC8 SERPINA4 SLC39A5 SH3GLB2 SDCCAG8 SFTPA2 SMOC1 SNCG SIGLEC9 SGSH SDHB SIL1 SNX18 SF3B4

Column: DOM-27-6894-s001.pdf-47-SCAMP3
Genes (125): SIGLEC6 SELPLG SH2B3 SLITRK6 SLAMF7 SERPINH1 SCGB3A2 SMAD3 SERPINB6 SCGN SLAMF8 SMPDL3A SCRN1 SIL1 SCLY SMOC1 SLITRK1 SLA2 SERPINB9 SERPINE2 SCG3 SELL SERPINA11 NHERF1 SERPINA1 SMARCA2 SLAMF1 SNX18 SORBS1 SFTPA1 SCGB1A1 SLC16A1 SERPINA6 SNED1 SCPEP1 SIRT2 SMPD3 SELP SCP2 SCARF2 SDCCAG8 SERPIND1 SKAP1 SERPINA4 SFTPD SEZ6L SESTD1 SIGLEC7 SHBG SFRP1 SORCS2 SOD1 SIRPA SERPINA12 SLC4A1 SH3BP1 SDC4 SNX15 SCARA5 SERPINA3 SNX2 SEMA7A SLURP1 SDC1 SH3GLB2 SIGLEC8 SMPD1 SHMT1 SIAE SNAP29 SLIT2 SEMA4D SNCG SLC27A4 SLAMF6 SCGB3A1 SETMAR SELE SERPINF1 SERPINC1 SDHB SELENOP SERPINA9 SEZ6 SERPINB1 SEZ6L2 SLMAP SHH SCARB2 SFRP4 SCN4B SERPINB8 SMOC2 SOD2 SOD3 SERPINI1 SEMA6C SERPINA5 SHPK SIRPB1 SERPINI2 SLC39A14 SERPINE1 SERPINF2 SF3B4 SEPTIN8 SERPING1 SNAP25 SLC39A5 SHISA5 SIGLEC9 SCRG1 SFTPA2 SDK2 SEMA3F SGSH SNCA NHERF2 SNX9 SIGLEC10 SIGLEC1 SEL1L SCARF1 SCG2 SIGLEC5

Column: DOM-27-6894-s001.pdf-47-SCARF1
Genes (125): SLAMF7 SCGB3A2 SLC39A5 SLAMF6 SNX15 SCG2 SNED1 SEZ6L SEMA6C SERPINE2 SCGB3A1 SERPINE1 SIAE SELPLG SMPDL3A SIGLEC8 SF3B4 SERPINC1 SNAP29 SH3GLB2 SDC1 SERPINA11 SERPINA9 SERPINA12 SETMAR SNCG SERPINA4 SORBS1 SORT1 SERPINB1 SOD3 SDC4 SEMA3F SKAP1 SERPINA1 SIGLEC9 SERPINF2 SCRG1 SERPINH1 SCN4B SCLY SLITRK6 SERPINA3 SELP SCPEP1 SFTPD SDCCAG8 SNCA SMPD1 SOD1 SLIT2 SFRP1 SELL SIGLEC1 SLMAP SLC4A1 SNAP25 SDHB SERPING1 SCARF2 SCGN SLITRK1 SFTPA1 SH2B3 SOD2 SEZ6L2 SEL1L SEZ6 SLURP1 SERPINI1 SIL1 SHISA5 SLA2 SCG3 SNX9 SLC27A4 SMAD3 SORCS2 SIGLEC7 SERPINA6 SCP2 SLAMF8 SMPD3 SERPINA5 SHBG SMARCA2 SHMT1 SERPINB9 SIGLEC5 SOST NHERF1 SLC39A14 SEMA4D SNX2 SFTPA2 SERPINI2 SH3BP1 SHPK SIRPA SORD SERPINB8 SDK2 SHH SIGLEC6 SLAMF1 SCGB1A1 SNX18 SCRN1 SERPIND1 SIRT2 SMOC1 SMOC2 SLC16A1 SESTD1 SEMA7A SELE SEPTIN8 SIGLEC10 SGSH SIRPB1 SELENOP SERPINB6 SFRP4 SERPINF1 NHERF2

Column: DOM-27-6894-s001.pdf-48-SORT1; DOM-27-6894-s001.pdf-48-SORT1_1; DOM-27-6894-s001.pdf-48-SORT1_2
Genes (125): SWAP70 TIGAR SPINT1 TGFBR2 SRP14 SPP1 SPARCL1 ST3GAL1 TMPRSS5 THTPA SPTLC1 TEF STAB2 SPINK5 TDRKH STX7 SPINK6 STXBP1 SUSD1 TEX101 TGFB2 THY1 TFPI2 TNFAIP2 TMED8 TJAP1 TCN2 THBS4 STX8 THOP1 CRIPTO SULT1A1 TNFAIP8 TGOLN2 SV2A TNFRSF10C SPON1 SPINK8 STAT2 ST6GAL1 SPINT2 TAFA5 TGFA TNFRSF12A SUSD2 THSD1 TACC3 SPARC SSC4D SULT2A1 TNFRSF11B SPESP1 TNC TIE1 TEK SUMF2 THBD THBS2 SPRY2 SSC5D TMPRSS15 TIMP3 TBC1D23 SPINT3 TIGIT TFF2 TINAGL1 SUGP1 TNF SPAG1 TMEM25 TFF3 TGFBR3 TANK SPINK1 TBC1D17 TLR3 TIMP2 TACSTD2 SUSD4 TCL1A TLR4 TALDO1 TGFB1 TIMD4 TF TIMP4 STC2 TBCC SPINK4 SUOX STK4 TMSB10 SPRED2 TAB2 TIPE2 TARBP2 SOST TLR1 TNFRSF11A TIMM10 STC1 SUSD5 TMPRSS11D TG TCTN3 TCN1 TFF1 SPOCK1 SPON2 TFRC TBCA STX16 TGFBI TMEM106A SPINK2 TNFRSF10B STX4 SUMF1 SPRR3 THPO TFPI TNFRSF10A TGM2 TMEM132A

Column: DOM-27-6894-s001.pdf-49-TNFRSF13B; DOM-27-6894-s001.pdf-49-TNFRSF13B_1; DOM-27-6894-s001.pdf-49-TNFRSF13B_2
Genes (120): TNFRSF4 TNFSF10 VWA1 VSIG2 VSTM1 XRCC4 TNFRSF1A TNFRSF6B VSTM2L TPPP3 VAT1 WNT9A TWF2 VSIR XCL1 TREM2 VEGFC VAMP5 TNFSF8 USP28 VSNL1 TXNRD1 VNN2 TP53I3 TXN ZPR1 TRIM25 ULBP2 TSPAN8 WFIKKN1 TNFSF13B WWP2 YES1 VGF TSPAN1 VASN TYRO3 UXS1 VNN1 TPK1 TREML2 VTI1A USP8 WFIKKN2 WFDC12 TNN TRAF2 VWF WFDC2 VAV3 TXNDC5 VWC2L TNR TNFSF13 YJU2 TXNDC9 TREH WASHC3 ZBTB16 UMOD VCPKMT TRIM5 VCAN VIT TTF2 VTCN1 TNFRSF1B TNFRSF21 VEGFB UROS TRIM21 VMO1 TSC22D1 TSPAN15 TNFRSF13C TRIM58 TST WASF3 ZBP1 ZFYVE19 TNFRSF14 UBE2L6 TOP2B VSIG10L TTR TNFRSF9 TPSAB1 UROD VAMP8 TRIM40 WASF1 TP53 TRDMT1 TPP1 ZP3 VEGFA TNFRSF19 TNFSF14 UPB1 VCAM1 WFDC1 TNXB TNFRSF17 YOD1 TPMT TSPYL1 YAP1 UNC5D TNFSF11 TYMP TYRP1 TNFRSF8 WIF1 TXNDC15 TNFSF12 TOR1AIP1 VASH1 VSIG10 TPSD1 VWC2

Column: DOM-27-6894-s001.pdf-49-TNFRSF12A
Genes (121): TXNDC15 TNFSF13 TWF2 YAP1 UROD TRIM25 TST VWA1 TRIM21 VSIG10 TSC22D1 VAT1 USP28 UPB1 WFIKKN1 TYMP TSPAN8 TYRP1 VASN TP53I3 TNFSF10 WASF3 YES1 TP53 UROS VNN2 VSTM2L TRAF2 WASHC3 TXNRD1 TPPP3 TTR TNFSF14 WFDC12 TPMT ZBP1 TNFRSF1B TNFRSF21 TSPAN1 VSIR TTF2 TNXB TNR VEGFC VEGFA TOP2B VIT TREM2 TNFRSF13C TXN WWP2 ZP3 VAMP8 TNFRSF8 TNFSF13B USP8 TPK1 TOR1AIP1 XCL1 VTCN1 ZFYVE19 TPSD1 UXS1 ULBP2 WFIKKN2 UBE2L6 WASF1 TRIM5 TXNDC9 VNN1 UMOD VSIG10L TRIM40 TREML2 TNFSF11 ZBTB16 VMO1 ZPR1 TPSAB1 VWF UNC5D TNFRSF6B TSPAN15 VASH1 TNFRSF1A VWC2 TXNDC5 TNFSF8 YOD1 VCAM1 TNN VAMP5 TPP1 TNFRSF13B TREH TNFRSF17 TNFRSF4 VCAN WNT9A XRCC4 TNFRSF14 TRIM58 VSIG2 VGF WIF1 VSNL1 WFDC1 TNFSF12 YJU2 VSTM1 VEGFB TYRO3 VTI1A VAV3 WFDC2 TNFRSF19 TRDMT1 VCPKMT TNFRSF9 VWC2L TSPYL1

Column: DOM-27-6894-s001.pdf-49-TNFRSF14
Genes (118): YAP1 TNFRSF4 WASF1 TST ZP3 VIT TNFRSF1B WIF1 VSIR ZBTB16 TREM2 VCPKMT VCAN TTF2 UMOD ZBP1 TNFRSF21 YES1 VEGFC TTR WFDC2 UNC5D TP53 TWF2 TREH UBE2L6 TXNRD1 TREML2 VNN2 TRIM58 WWP2 VAMP5 TRDMT1 WFIKKN2 TSPAN15 TPMT VGF UROS TNFSF14 TPK1 YOD1 USP28 TRIM25 VSIG2 TSPYL1 XRCC4 TYRP1 VWC2 TSPAN1 TPSD1 ULBP2 YJU2 TRAF2 TRIM40 TSC22D1 ZPR1 WFIKKN1 VSIG10 TNFRSF9 WFDC1 TNFSF12 TNFRSF8 UXS1 TRIM5 ZFYVE19 WASHC3 VASN TNFSF8 VCAM1 TNFSF11 TPP1 TXN VWF TPSAB1 TYRO3 TNFRSF19 TNFSF13B WFDC12 TNFSF10 TOP2B TNFRSF6B TXNDC9 TP53I3 VNN1 VSTM2L WNT9A XCL1 VSNL1 VMO1 VAT1 VEGFB TRIM21 VASH1 TNN WASF3 TXNDC5 TNR VWC2L VWA1 VSIG10L TOR1AIP1 TYMP TNFRSF17 VEGFA VTI1A TSPAN8 VSTM1 TPPP3 VAV3 UPB1 TNFSF13 VTCN1 TXNDC15 TNFRSF1A TNXB VAMP8 UROD USP8
